Source: Rummagene, which extracts columns of genes from supplementary tables. Genes are given as human symbols even where the study used another organism, and not in the table's order.

Genes (66): ADRM1, AGPAT2, AMFR, ATF4, ATF6, ATG7, ATP2A3, CALCOCO1, CALR, CAMK2B, CANX, CCL2, CDK5RAP3, CHUK, CREB3L3, DDI2, DDIT3, DGAT1, DNM1L, EIF2AK1, EIF2AK2, EIF2AK3, EIF2AK4, EIF2S1, EIF2S2, ERLEC1, ERN1, FBXO32, FITM2, FOXO1, G6PC1, HMGCR, HSPA5, IRF3, IRS1, LDLR, MAPK14, MAPK8, MBTPS1, MBTPS2, MLXIPL, MYLIP, NFE2L1, NGLY1, NPC1, OGT, ORAI1, OS9, PSMD2, PSMD4, PSME3, RETREG1, SCAP, SDF2L1, SEL1L, SOAT1, SREBF1, STAT3, STING1, SYVN1, TBK1, TNF, TRIM63, ULK1, VCP, XBP1
Column: mmc1.docx-0-Gene_symbol
Caption: Multimedia component 1

Paper: PMC7887651
